Paper: PMC12486197
Gene lists read by software from the paper's tables and supplementary files (Rummagene). Names were converted to human gene symbols, whatever the organism studied; row order is not kept.

Column: Supplementary_Data.pdf-1-FBXO2
Genes (8): FBXO11, FBXO16, FBXO21, FBXO22, FBXO3, FBXO4, FBXO6, FBXO7
